Paper: PMC9822106 (part 112 of 178)
Source: Rummagene, which extracts columns of genes from supplementary tables. Genes are given as human symbols even where the study used another organism, and not in the table's order.

Column: pcbi.1010761.s009.xlsx-Epi_GEMs-V4228
Genes (41): MAP3K12, INHBA, TIA1, OGG1, RIF1, MYO1F, DTHD1, VPS37B, BLOC1S6, SLCO2B1, CWF19L1, ZCCHC7, CCL19, RBP1, RPP21, CD101, CD68, HELB, BRD9, PITPNM1, TTF1, FCER1A, SYNPO2, ZNF628, C2CD5, TRMO, TAF13, CNOT9, CRCP, PGBD4, RPGR, NR2F1, TRAPPC5, ARHGEF11, HAMP, TAPT1, PXDN, GPAT3, EHF, PHC3, COL18A1

Column: pcbi.1010761.s009.xlsx-Epi_GEMs-V4229
Genes (43): PROSER3, CD7, CLSTN3, PI4KA, PASK, EPS15L1, APBB3, POU5F2, BTBD9, SNAPC4, PROCA1, CDK6, PRMT7, FAAP100, EP400, TOR1AIP1, HNMT, CENPV, SNAPC1, DGAT2, TMEM127, GABARAPL1, ANKRA2, RBP1, ZBP1, NKG7, PTPN9, TMPRSS11A, AGFG2, S100A11, ZBTB34, KSR1, GCLC, ZC3H8, GZF1, CRYAB, LTN1, RIMKLB, CXCL13, OMD, ARK2N, POLL, PTCH1

Column: pcbi.1010761.s009.xlsx-Epi_GEMs-V4230
Genes (41): HGSNAT, MAML1, MVD, BCAM, ZNF160, TUG1, DMXL2, ETS2, ZNF318, PROB1, KRT7, LCE3D, TNFAIP3, NVL, AMN1, NDRG2, GZMK, CHIT1, WRN, COL5A2, PDIK1L, TRIM35, AKAP11, D2HGDH, ZBTB20, NABP1, PSPC1, NEMP2, TNFAIP6, SKIC3, IL11RA, PTTG1, PRDM8, TTBK2, TFEC, SPINT1, PRR12, TAF8, ZMYM5, COL3A1, PPP1R10

Column: pcbi.1010761.s009.xlsx-Epi_GEMs-V4231
Genes (42): CDK1, RALGPS2, COXFA4L2, STAC3, ZNF524, NAP1L5, ATG14, EPHA4, PDPN, TXK, DZIP3, TPP2, LENG1, SIK3, TASOR2, RALGAPA1, VMAC, KCTD12, CBX4, RHPN1, HMG20A, ZNF879, CLCN5, ANGPTL4, GNPAT, SLC10A7, STS, UGDH, BRF1, SEPSECS, KRT6B, EMILIN2, PLEKHH2, AQR, INPPL1, ARB2A, TTPAL, TRAF1, ALG11, TCOF1, PLCE1, GZMB

Column: pcbi.1010761.s009.xlsx-Epi_GEMs-V4232
Genes (43): KIAA0825, USP24, F2R, CDK1, NUP98, CAPN15, CD248, ACTL8, RAB11FIP4, ZNF514, HUWE1, TLE3, TWIST2, ELK3, ROBO4, NCF2, NCOA4, PRDM15, EBF1, C12orf75, TMOD1, TMEM245, TLR4, TUBB2A, LYPD2, VWA1, KCTD18, NCOA3, PTPRO, WFDC1, PPWD1, IL2RB, DNASE1, KIAA1958, CCDC174, PRG4, ZNF432, ZBTB10, GCNT4, GJA1, NPC2, P4HA2, ENPP2

Column: pcbi.1010761.s009.xlsx-Epi_GEMs-V4233
Genes (42): TSPAN2, SLC25A40, VIM, CEP162, ITCH, PPIF, BEX3, PTGES, RFX3, NOCT, ITGA10, MAFF, IL17RB, GRN, DPYSL2, SNX9, PLCG2, TRAPPC14, TBXAS1, BTN3A1, TOPORS, RIT1, ZNF518A, NAP1L2, TGFBR1, AGO2, IFI27, TMEM191B, TAFA2, SLC22A15, ZNF548, SYNGAP1, ANKMY1, U2AF1, DNAAF2, STXBP4, TPM2, MBD5, TGFA, CYB5R5, PTBP2, CCL3L3

Column: pcbi.1010761.s009.xlsx-Epi_GEMs-V4234
Genes (45): PDCD1, SUPT6H, SEMA4F, FBXO34, RAB39B, GK, PLCB1, MYLIP, CNOT10, PDE7B, ZNF552, MAP3K14, DHX57, SDC1, NBPF14, TLR4, AKAP11, SMURF2, TNFSF10, GMEB2, LMOD3, OSGEPL1, SCO2, HVCN1, ORAI2, ARRDC4, BACH1, CCSAP, NXF1, MINDY2, HSD17B7, FASTKD5, S100A13, SAMSN1, SYNM, SPON1, APCDD1, CRYAB, DUOX2, STXBP2, CLDN11, ZDHHC18, CDKN1A, ARMH3, AKAP8

Column: pcbi.1010761.s009.xlsx-Epi_GEMs-V4235
Genes (43): EDEM3, AKAP7, AP3M2, FNDC1, ZNF552, USP12, SDR42E2, TRIB2, DCP2, IL23A, FAM110D, ARL14EP, PTTG1, GATAD1, MANBA, GCNT1, CD3G, TRIB1, CABLES2, LRRC28, SECISBP2L, ZNF783, EXOC6, BATF, PABPC3, RFXAP, PTCRA, GEM, TPCN1, FBN2, SLCO2A1, VWF, RPS6KC1, DGCR8, PTGS2, MMS22L, NUSAP1, SNTB2, ACAT1, ZNF784, PTCH2, POLR2M, LILRA2

Column: pcbi.1010761.s009.xlsx-Epi_GEMs-V4236
Genes (42): SLC20A1, PNP, PILRA, KRT6B, DOT1L, ZNF703, SLC25A40, PSCA, AGR2, FCRLA, TMEM131, ADNP2, RAB11FIP2, AURKB, PXDN, CHD3, ZFYVE16, YBX3, IRGQ, CAMK4, GSTP1, ZNF740, METTL18, SCN9A, ZBTB1, PARP8, BLTP1, ZNF652, AMY2B, HIPK1, GPALPP1, CITED2, HBA2, ARHGAP19, EPHB6, ACAD8, CCDC7, SUCO, CNNM2, NOTCH4, BBC3, GNLY

Column: pcbi.1010761.s009.xlsx-Epi_GEMs-V4237
Genes (45): CPQ, IFI44, GCNT2, G2E3, ATP2A3, ZDHHC1, MAP4K5, SHROOM4, MYL11, PUS7L, CCAR2, LTB, SLFN11, TRMT1, AP5M1, CCDC32, TSGA10, PANK4, RALGDS, SERPINI1, EPS8, TGFBR3, BCL3, PPP2R5A, BTAF1, GSTM3, EBF1, SGK1, LRP2BP, SLAMF6, LPCAT2, CD177, EMP1, RNF169, ASB7, NRP1, KLHDC7B, MCTP2, AKAP7, CHM, CHI3L1, GMFB, FBXO3, CTSZ, ZNF512

Column: pcbi.1010761.s009.xlsx-Epi_GEMs-V4238
Genes (43): ECM2, SRGAP2C, GALT, MAGEE1, SETD7, CREBBP, TMEM131, RBM27, NVL, CTDP1, ERMAP, PDGFB, ZNF839, KMT2C, ZNF526, NFYA, CLASP1, NAF1, ARHGAP18, MAFF, RPA4, NSF, LLGL2, CDK10, CBFA2T3, PABPC1L, POFUT2, CCL5, LGALS9B, LRRC25, NUAK1, TIFA, FRAT2, APOBR, MYBL2, GIMAP7, TYMP, BCLAF3, ERN1, OLFML2A, NPC1, AP1M1, PRDM15

Column: pcbi.1010761.s009.xlsx-Epi_GEMs-V4239
Genes (40): ZC2HC1C, ERO1B, CENPV, EFHC1, CCDC91, INPP5A, C9orf72, MSI2, CD96, ID3, NDST2, GPATCH1, RPAP2, FOSB, NAIF1, PLCG1, FAM13C, FCRLB, KRT86, ZSCAN25, HSPBAP1, S1PR3, TWIST2, SLMAP, LEMD3, MAGT1, GAN, CD79A, GATAD2A, TMEM156, DEPP1, GJA1, CERK, ZNF224, PTPRJ, HPGD, SPATA13, CKS2, ELK4, TCEANC

Column: pcbi.1010761.s009.xlsx-Epi_GEMs-V4240
Genes (44): EPB42, DCLRE1C, TRAPPC9, VPS39, AURKB, SLC16A10, YY1AP1, PHF21A, MEST, PRR14L, ZMYND11, CYGB, JSRP1, RAD54L2, SMPD1, ACACB, RBM26, PGAP6, ARHGEF3, AMDHD2, SLC43A2, CD22, MAN2B2, PRRT3, ERRFI1, EMSY, EXOC6, CCR10, SPAG9, MB, YPEL2, SLC8B1, CAPS, RCAN2, BCAM, MMP25, ZNF589, ITFG1, NOTCH3, PARP16, PPM1K, TSPAN5, ZNF512, ZNF668

Column: pcbi.1010761.s009.xlsx-Epi_GEMs-V4241
Genes (47): INO80B, TSLIG3C, AKNA, RNF214, MAP1B, ZNF18, MICAL2, PRDM8, CHI3L2, SPTBN1, DYRK2, PIBF1, ADAMTS1, RIGI, NUP43, CPVL, CD101, NFE2L3, SCN3B, GLMN, CHD7, SLC20A1, CDKN2C, BRD10, FIBIN, UFL1, MB, NLRC3, SERPINB7, ACSS1, SLC7A6, DENND4B, ZNF25, E2F3, MYADM, COXFA4L2, ATP13A3, FBXO38, FRMD4A, ZNF480, FBXL5, LCAT, CCR6, ZNF678, SLC31A2, TYW5, LRRC69

Column: pcbi.1010761.s009.xlsx-Epi_GEMs-V4242
Genes (42): STARD3, PLA2G7, OPRL1, PSMA6, ASCL2, RANBP9, SAMD8, SCAMP4, UBR3, RAB27A, OTULIN, KCNK6, RUFY1, HIPK3, INPP5B, ADGRE2, WDR44, MMGT1, RNF125, IL4I1, RBM10, D2HGDH, RAB5B, STXBP5, LYRM1, AMPD3, MAU2, CHST2, PGAP3, PWWP2A, GAB1, ARL4A, ZNF317, NADSYN1, TRAPPC2, PHLDA2, GTF3C1, SAMD4A, TYK2, NFATC2, DOT1L, CCDC191

Column: pcbi.1010761.s009.xlsx-Epi_GEMs-V4243
Genes (45): TMUB2, ABRAXAS1, BORCS5, ATP2B1, PTPRG, CDK11B, TRAF1, TUBGCP5, MAPRE2, ZFAND4, SHISAL2A, HSH2D, PRSS27, IREB2, ANKRD28, GTF3C1, ARHGEF40, TIRAP, SESN1, BMPR2, BTG1, CNOT11, SPHK1, UNK, MAU2, RGS3, YLPM1, ADHFE1, TRMT13, TVP23C, SERPINF1, ANKRD36C, TPM2, QTMAN, STAM2, CXCL16, MICAL1, SSBP2, MIA3, PTPRO, H3-5, RASSF4, KANSL2, SP4, IL7R

Column: pcbi.1010761.s009.xlsx-Epi_GEMs-V4244
Genes (44): FNIP2, N4BP3, TUBD1, CKAP2, KAT2B, LYSMD3, RALGAPA2, AMPD2, PDGFA, LFNG, ADGRL2, FOXK2, RGPD5, AKTIP, OLFML2B, PPM1L, SCO2, ATP2B4, FZD10, GRK5, NPIPA1, DCAF1, FAM43A, CAPN3, IRF5, HELLS, MZF1, PGM2L1, CHSY1, KLRB1, RNF214, TMEM181, CYB561D1, ACOX1, RHBDD1, FBXO48, SMAD1, ZNF787, EXTL3, SH2B3, YBEY, PLPP3, RGS16, BTAF1

Column: pcbi.1010761.s009.xlsx-Epi_GEMs-V4245
Genes (45): CIDEB, LTO1, ARHGAP26, MMP9, PRRT3, EPCIP, LRCOL1, ABCA4, EAF2, TUBGCP6, MIOS, FES, ZNF347, UBR1, NPAT, CUL5, GCLC, SLC25A30, TSPAN1, STAG3, ZNF766, ATXN1, UBQLN2, MAGIX, RELCH, ATAD2, CENPL, LETM2, FOXO4, SWT1, SGSM2, COL14A1, CYB561D1, LYSMD3, IFI44L, SLN, TMTC2, CCDC18, TUBB, CHFR, TNNI2, ACSL4, MYL9, SLC25A20, ZBED2

Column: pcbi.1010761.s009.xlsx-Epi_GEMs-V4246
Genes (40): TBC1D5, IL23A, KIAA1143, C15orf40, AKAP10, CTBS, C2CD3, MGA, GBP1, ARID3B, ADAMTS6, MMP23B, TNFSF12, PABPC3, OSM, APPL1, TMEM116, FAM53C, RGS5, ZFYVE16, ANKRD27, ZBTB41, FAM193A, CHORDC1, WDR5B, ZNF552, SEC23A, TFEB, UBN2, ATG2A, NOMO1, KANSL3, ERO1B, MAP3K11, SOSTDC1, TSHZ1, COXFA4L3, ACKR4, CD8A, MDM4

Column: pcbi.1010761.s009.xlsx-Epi_GEMs-V4247
Genes (42): MMP7, LIX1L, H2AX, TBKBP1, SCYL3, MX2, ZRSR2, CEP135, RAB24, RELL2, TUG1, TMTC2, TLK1, CCL11, C2CD3, HENMT1, MYCL, ITPRIPL1, ZNF587B, LYSMD3, ZG16B, COL5A1, IPCEF1, GABARAP, FOXJ2, COP1, TMEM209, TUBA1A, DUSP14, MIDEAS, ENO2, TK2, TMEM164, TUBGCP4, DEPDC5, CCNB2, TASOR2, CCDC126, CTC1, UGGT1, RBMXL1, CBR4

Column: pcbi.1010761.s009.xlsx-Epi_GEMs-V4248
Genes (43): P4HTM, GTSF1, VIPR2, PPP1R3D, FOXK1, CAV2, GABARAP, FGL2, CRLF3, RAMP2, TOGARAM1, LRRC58, SDR42E2, AP5Z1, PROCA1, ZNF646, XPNPEP3, CD59, NKAPD1, TCFL5, STRN3, CLEC16A, ANTXR2, IFITM10, ARMH3, TMEM71, RBM12B, BATF3, CACNA1A, PIDD1, CREB5, TLK1, ARHGEF2, HYAL2, TGM1, GALNT10, IL10, CLMN, KLF11, SLC25A36, PPWD1, KRT18, DPT

Column: pcbi.1010761.s009.xlsx-Epi_GEMs-V4249
Genes (42): PRRT2, OTUD3, ALOX5AP, ICA1, HCAR3, GNB5, HSPA1L, RARRES2, ATF7IP, LILRA5, ZC3H18, SPAST, PLEKHF2, DENND10, USP49, NEK9, PGPEP1, RNASE6, S1PR2, ZBED4, ZNF345, SMKR1, PLOD2, CAMTA2, CSF2RB, EPB41L3, NQO1, OPRL1, SNRK, POC5, NAA40, SNAI3, ZSCAN18, IL6ST, TOX, PRKAR2A, TIRAP, ATP10D, LRRC8B, GRN, MFAP5, SERAC1

Column: pcbi.1010761.s009.xlsx-Epi_GEMs-V4250
Genes (46): SPMIP4, RGPD5, FRAT2, PPP1R12C, PAQR3, NSF, GMEB1, SOX18, ITGA6, ULK1, KDR, STARD9, EPCAM, C3, NPIPB5, PTGER4, STIM2, NEMP2, TEP1, SCPEP1, STRN, SHLD1, UBR3, SEMA3B, TMEM91, PDP1, TRIM41, CIC, MDK, SRRT, VPS54, KLHL25, SP140L, IGHMBP2, AKTIP, SHTN1, APOBEC3F, NCOR2, PLIN2, SPIN2B, ACKR3, MMP25, PRR12, UBR2, CA2, GPD2

Column: pcbi.1010761.s009.xlsx-Epi_GEMs-V4251
Genes (38): CUTC, RFX3, ORC4, BMPR2, PLB1, POLL, RUNDC1, PPP1R9B, MED13, FMO4, DOCK9, TGFBI, ETV3, AKAP5, ADM5, SP3, C12orf60, GASK1B, GPR132, PPP1R21, ZSWIM6, TYK2, CNFN, AGO3, TMTC2, CD200R1, DMXL1, ZNF142, WAPL, TMEM191B, DCAF5, RBM22, RAPGEF6, ZDHHC7, SLC30A4, NR2C2, UBE4A, SPINT2

Column: pcbi.1010761.s009.xlsx-Epi_GEMs-V4252
Genes (41): BST1, AP1AR, MMP23B, FOXO1, CCL21, WBP2NL, WARS1, PCOLCE, QRSL1, DOT1L, MCF2L2, TOP3B, RNFT1, TAPBPL, PLPPR2, RAD9A, PAXIP1, STRADA, RNF38, TMEM116, HEY1, NUAK1, JAK3, H4C3, AP1G1, PCNA, INPP4A, TAS2R4, PAGE2, FBXO38, FXYD1, TFCP2, CTSV, NUP107, RIPK3, SAMD9L, FAABTP, ZBTB2, PCNX1, TMEM40, CLOCK

Column: pcbi.1010761.s009.xlsx-Epi_GEMs-V4253
Genes (42): GFOD1, ZNF600, ATG16L1, ZNF721, GSK3B, RCOR3, RASGRP3, TMEM176A, ACSM3, CORO1C, KAT6B, CPM, ORC4, PRSS22, FES, WIPF3, TMEM191B, UNKL, CST6, TNNT1, SLC25A53, ZNF778, ATP2B1, HIPK3, CCDC71L, ANGEL2, LTO1, CACNB1, TBX1, ANTXR2, ZNF770, SF3B3, PSCA, TMEM191C, OTUD7A, ZNF296, AMIGO2, SFRP4, TIPE1, HECTD4, TIGD7, OLFM2

Column: pcbi.1010761.s009.xlsx-Epi_GEMs-V4254
Genes (45): ATF5, PCDH17, UBXN11, SOCS7, MME, PLCL1, ZBTB18, ZBED5, TSHZ1, RFX1, AP1G2, YLPM1, RXRA, ZFC3H1, EHF, INTS4, ABHD2, RNF19B, TRIB3, CEP350, TMEM40, ISG15, ZMAT3, KRT6C, BCLAF3, SOSTDC1, FAM13A, TET2, RAPGEF2, IFIT5, RAB33B, CFL2, CENPV, PLXDC1, AMIGO2, VAV3, SEMA3A, HK2, STXBP2, PLEKHG2, ANKRD55, NDRG2, SEMA4A, NBN, ZNF624

Column: pcbi.1010761.s009.xlsx-Epi_GEMs-V4255
Genes (45): UBE4A, DUSP16, CSF2RA, APOBEC3G, ZNF611, S100A16, PGF, PPP1R3B, ECE1, AP1S2, KLHL28, ZNF787, SRF, ATG7, MMD, CFAP20, AJM1, BTG1, MMP17, CALML3, TPD52, SECISBP2L, ZNF407, RHOQ, GPRC5A, TREM1, SLC38A7, MTREX, SLC25A45, IST1, TOR4A, SP140, QRICH1, PLEKHO2, PRMT9, C10orf95, NUDCD3, DGKA, VEGFA, SUGP2, NCAM1, LMCD1, S100A14, JUN, PHF21A

Column: pcbi.1010761.s009.xlsx-Epi_GEMs-V4256
Genes (39): BCOR, KIAA2013, SLC2A11, CMC1, OLIG1, KRABD5, GADD45B, TWIST2, SLC16A3, PARP10, EPG5, P2RY8, MTMR11, CARF, ZNF770, INPPL1, STX11, PRPF3, GRK3, DRC8, THAP1, CTSO, HPS3, DNAJC27, TNIK, ZNF551, PSME4, RRP12, CXCR5, IFI27, GON4L, ZNF615, TMCO6, PXYLP1, DBF4, IVNS1ABP, NUFIP2, H2AZ1, CLCN5

Column: pcbi.1010761.s009.xlsx-Epi_GEMs-V4257
Genes (46): EHMT2, JAZF1, ZBTB40, IRAK4, PABIR3, TOGARAM1, FAM184B, CYTH3, ZNF487, XPO4, MAP7D3, SFMBT2, ZC3H8, PHAF1, TAS2R14, PPP3CB, ZNF100, HSPBAP1, CCDC144A, ARHGAP12, GOLGA8A, NBPF10, APBB3, PITPNM1, NPRL3, OSBPL10, XYLT2, APOLD1, AK5, CAV1, MACC1, TLR6, TBC1D2B, ADGRL2, TMEM161B, SEC23A, RPRD2, CLDN1, PHTF2, MMP2, PRKCD, TDRD3, CDHR3, NOMO3, MYO6, PDE7A

Column: pcbi.1010761.s009.xlsx-Epi_GEMs-V4258
Genes (43): CNOT10, YJEFN3, USP24, NT5C3A, CD6, PRSS22, POLR3E, DHX40, ANKAR, SYNE1, APH1B, FGF7, C5orf63, LAMB3, PLK2, SFXN5, TAF1A, TXNDC16, CLDN1, ID3, BLOC1S6, RARA, TIPARP, MXRA5, TIRAP, TNFSF14, STAT5A, CDK1, CABLES2, SULT2B1, ZNF845, VAMP1, ZYG11B, H4C5, CNOT8, TDRD3, VPS45, ETV6, BEND7, VPS13D, ZKSCAN1, LTO1, VPS13A

Column: pcbi.1010761.s009.xlsx-Epi_GEMs-V4259
Genes (41): SERPINB7, MAGEE1, BST1, CDC14A, TUT7, ZNF266, CXCL13, TIGD7, PANK2, DIP2B, ZNF562, PPFIA1, PRKX, CPEB3, VMAC, SLC16A10, RUNDC1, AGA, ZNF251, LETM2, CAMK4, REV3L, LMBRD2, TMEM182, NPRL3, CLEC16A, SLFN11, RBM10, ZKSCAN3, PRF1, LIN37, CRIM1, IGHMBP2, RNF24, FBXO41, NUP160, DYRK1A, SCAI, TMEM255B, SUSD6, KLF16

Column: pcbi.1010761.s009.xlsx-Epi_GEMs-V4260
Genes (42): CD34, CHD7, GPR155, CPE, JADE2, PDGFRB, ZNF841, KIAA0319L, NECTIN4, CHUK, CCL4, FBP1, PGAP3, VSTM1, TTC9, ARSA, H2AX, MVD, RIPK3, ZNF280D, CTSB, FXYD3, F8A1, TRIM39, ARHGAP35, ANKMY1, DLC1, MIIP, ZBTB2, MX2, RELT, HSPBAP1, CD79A, NPEPPS, QRICH1, FAM13A, RAB8B, RABL2A, SOD3, MARCKSL1, FCMR, TET2

Column: pcbi.1010761.s009.xlsx-Epi_GEMs-V4261
Genes (44): FLVCR1, TIRAP, E2F3, SSH1, ZNF44, IL11RA, SMAD4, CRADD, ZNF254, INTS15, SPIN4, CSTF2T, TOP3B, ZMYM3, SLC35E2B, RASSF2, ZNF592, LETM2, KLHL24, GPR27, TUG1, INHBA, AGK, PTCD3, ZNF587, IL4I1, CCN2, PARP15, PPP1R3D, GHRL, MADD, ZNF641, CCDC80, RETREG3, ZHX3, FCRLB, PIP5K1B, ALPK1, MTM1, NAP1L3, TNFRSF8, ASNSD1, MIS18BP1, TK2

Column: pcbi.1010761.s009.xlsx-Epi_GEMs-V4262
Genes (44): SERPINB4, PEAR1, NBPF11, ARHGAP29, HTRA3, LEAP2, CTSO, ZNF16, GNG11, SORL1, TRIM14, QSOX1, ZBTB21, CCSAP, ZC3H12D, GPR35, TNFSF14, PPP2R5E, DPT, KPNA2, IL2, TBCCD1, GHRL, BIRC5, FBXO44, MZF1, LAMC2, ETV6, THUMPD1, SPNS2, CXCL3, CYGB, TM4SF18, ZNF587, HFE, ACLY, KLHL15, ANKRD27, PARD6A, PDGFB, ZNF136, RNF144B, UBASH3A, TRIQK

Column: pcbi.1010761.s009.xlsx-Epi_GEMs-V4263
Genes (43): LAT2, ITPR1, RNF39, NPC1, MAN2A1, MIIP, UAP1, NXF1, SMAD4, ADRB2, KIAA0040, TRIM58, S100A16, SIGLEC10, RASA4, ZNF407, SUPT20H, TBC1D14, GSTP1, PYROXD1, SELENOO, ZNF397, PRKAG2, CAMK2G, ACSF3, SLC38A9, TET2, OTULINL, SAMD1, POU2F2, RPL3, APOBEC3G, TNFRSF9, MIS18BP1, DPYSL2, SGSH, CCDC184, RNASEL, PDZD8, TRUB1, PDE7A, CRABP2, ASGR1

Column: pcbi.1010761.s009.xlsx-Epi_GEMs-V4264
Genes (42): MSH3, SMPDL3A, DIO2, ZCCHC24, PLEKHA1, LAMB1, CSF3, ARID3B, ITK, SRGAP2B, SGPP1, APOC1, DAPK2, NTHL1, LMTK2, RPAP1, KLF12, LYAR, SYCE1L, STAB1, TPM1, CD8B, OLFM2, PCNA, CRIP2, CREB5, CLCN7, ZNF254, TRIM33, SLPI, GALT, ZNF845, RCOR3, MICU2, GPRC5A, PSD4, BAHD1, LAMC2, MNT, TIPE1, KLHDC4, COL4A2

Column: pcbi.1010761.s009.xlsx-Epi_GEMs-V4265
Genes (40): RBM26, ZNF654, EME2, HVCN1, LARP4B, SPATA20, ZNF284, VPS36, DBF4B, KPNA5, CCR7, CMTM8, ACTL8, TEP1, LRP1, SLC6A16, CCR5, TLR2, APC, POM121C, ASPHD2, SLC2A11, BRSK1, IL10RA, PLB1, INTS15, TAS2R14, CLCN7, LETM2, ANKZF1, GPANK1, RHBDD1, UQCC5, ZBTB44, CEP128, CDKN2AIP, RAB20, HPGD, CCDC82, NUDT19

Column: pcbi.1010761.s009.xlsx-Epi_GEMs-V4266
Genes (44): NFIL3, RXRA, GAS6, ZNF814, CREB3L2, ZBTB33, ZNF692, APAF1, NAIF1, GPALPP1, PPP3R1, WDTC1, TDO2, TAB3, SNTB1, PLXND1, CLCN5, DPF2, MFHAS1, PGPEP1, MCRIP2, ZNF554, GLT1D1, PLCB2, XYLT2, TM4SF1, KDM2B, UBA7, OXSR1, IDO1, AGR3, N4BP2, CD55, ZNF121, PRIMPOL, SELENOO, YY2, VPS26B, LHFPL6, H2BC21, TSC22D1, SLC7A6OS, PUS7L, IRS2

Column: pcbi.1010761.s009.xlsx-Epi_GEMs-V4267
Genes (44): LIMA1, PPP1R12B, ZNF595, RFFL, NMT2, SLAMF9, SNX10, CSRP2, BRAF, SLC7A7, SUPT6H, CBFA2T2, AP1M1, SH2D2A, GK5, METTL17, CPSF2, CHORDC1, RASD1, ARHGEF11, KRT16, ICOSLG, MED13, INSIG1, ZHX3, TPPP3, ZBTB14, NAA30, TTC21A, SEC31B, MCM3, CYB5R5, USP9X, PIK3R1, SLC9B1, VCL, ZBTB20, IL10RA, CCDC18, VPS18, RUBCN, MROH1, RESF1, ANKAR

Column: pcbi.1010761.s009.xlsx-Epi_GEMs-V4268
Genes (41): MROH1, SYNJ1, RNF216, TWIST2, WDR26, MED13, SERPING1, CCDC170, HAS1, BMAL1, DCN, ZNF83, GPNMB, C15orf40, RANBP10, NBN, NINJ2, HIPK3, MSC, ZNRF1, SFT2D2, GXYLT1, NIPAL3, EPHA1, SETX, GGA3, TFEB, GDAP2, LYST, SAMD9L, USP53, ICA1L, GCA, ENGASE, GCNT1, GPC3, BEX4, FGF7, MYL5, PLA2G6, PIGB

Column: pcbi.1010761.s009.xlsx-Epi_GEMs-V4269
Genes (44): PRR5L, SCAMP4, PRAM1, CSTA, BICD1, N4BP3, NKG7, LTN1, BEX3, PHACTR4, UBOX5, DISC1, THSD1, H1-4, SAMD9L, MLLT11, TM4SF18, TRIM23, FOSB, WDR11, ZNF181, PTP4A3, TTYH3, CUL3, MARCO, ZNF845, EPB41L3, MPZ, DDX39B, NCF2, IKZF4, RASD1, RAB20, POLR3A, OGFRL1, KLHL28, APOM, STMN3, CC2D1A, FCHO1, SLC38A7, KLF5, FHL3, PPM1N

Column: pcbi.1010761.s009.xlsx-Epi_GEMs-V4270
Genes (42): ACOT7, ZNF275, RAMP3, MYO6, SYNM, TRANK1, TRMT6, ZNF284, STAM, PIK3C2A, NFIL3, SLC25A40, RHCG, COL14A1, KIF3A, ZFR, SORBS2, DNAJC16, CDS2, SLC5A3, SLC22A15, BCL2L11, NBR1, NBPF9, PCOLCE, FBN2, ADRB2, HS3ST1, SLC39A10, APOBEC3G, COQ10A, ERCC5, DSC2, PRR5, CCNK, DYRK2, ZNF75A, METTL3, MTMR4, SESN3, NSUN3, ARNT

Column: pcbi.1010761.s009.xlsx-Epi_GEMs-V4271
Genes (44): HEY1, ASPN, MAP3K7CL, CEP78, LPGAT1, BORCS5, PIKFYVE, SNED1, RAB2B, KLHL21, BAMBI, TRIM14, PARP10, LRRC37A2, CD200R1, A2ML1, ZNF587B, SOX2, TNPO3, PCSK1N, PRR12, FAM111A, ASAH1, NFKBIB, HDAC4, STRIP1, HTRA3, FBXW8, PCDH17, CPQ, EXD3, SUPV3L1, PIDD1, RBM48, H2AC25, APOM, GJA4, ITGB2, MEGF9, BCLAF3, C1R, OGG1, ZNF266, CDKN2C

Column: pcbi.1010761.s009.xlsx-Epi_GEMs-V4272
Genes (47): CCDC146, TNRC6C, NDOR1, EML4, ZNF605, ID2, SPINK5, FNDC3A, LRRC8C, RCN3, ZNF800, GPHRB, DNAJC16, ZBTB40, ZZEF1, KMT2B, TTC16, ATM, GZMM, SERPINA1, TRIM39, ZNF775, CD38, MYBL2, FRYL, ING1, ZBTB14, SH3TC1, KDM7A, SCT, FCGBP, C1orf54, FUT4, ITGA9, NEK9, SYTL2, POLK, STAG1, TIMP1, SNX10, SAMD3, MATN2, DAB2, TARS3, ENTPD1, CAMKK2, SORD

Column: pcbi.1010761.s009.xlsx-Epi_GEMs-V4273
Genes (42): VPS13B, ZCWPW1, ZBED5, ZNF266, CLEC2D, HUS1, ADNP2, SKI, CBFA2T3, RAB24, GPX1, ZNF280D, THAP6, SFI1, AKAP8, SLC7A11, SYT11, HUS1B, IRAK4, FGD3, NFE2L3, CNST, SP1, CRTC2, TRPS1, ZMAT1, LOXL2, STXBP4, DPYD, SLC35A3, CKAP4, PLAGL2, ZNF184, UBXN2A, ZNF689, GLIPR2, ZNF75A, AGO4, PTGES, SLC35A1, TMEM100, ZSWIM9

Column: pcbi.1010761.s009.xlsx-Epi_GEMs-V4274
Genes (46): SUMO4, YLPM1, NCALD, LIMS2, LARP4B, GBA2, ZDHHC17, U2AF1L4, KIAA0319L, RNF4, GATAD2B, CDH5, NCAM1, RUNDC1, RASSF2, MICAL2, NRDE2, TMEM106A, TIPARP, EGLN3, DUSP18, IL7R, XRCC4, ACSS2, MSH3, S1PR5, MACC1, DEPP1, TATDN2, TECPR1, CRACR2A, HIRA, PIGB, FHIT, SKI, MROH8, PLCG1, RFTN1, MMRN1, ZBTB2, DGCR6, IL24, SP140L, LAYN, SCAI, ALDH2

Column: pcbi.1010761.s009.xlsx-Epi_GEMs-V4275
Genes (39): TPP2, DAPL1, VCPKMT, NID1, INPPL1, PDE4D, MCM7, TUBGCP6, RPS6KC1, ZBTB32, P2RY8, DLL4, UBXN2B, IL12RB2, PTTG1, EPB41, PROCA1, RABL2A, OTUD5, CCL3, STEAP1, CHRNB1, SNED1, FHIP2B, RNF103, ZNF776, GCNT4, ZDHHC6, ZDHHC17, MRNIP, GAK, APMAP, LGR6, COL6A1, GPR68, SOAT1, RPRD2, WDFY1, LDLRAP1

Column: pcbi.1010761.s009.xlsx-Epi_GEMs-V4276
Genes (47): ZNF683, MX2, GPR55, GPALPP1, KLHL28, TYMS, ZKSCAN8, GNL3L, CBL, CTSK, IQCB1, ATF7IP, PXK, ZNF275, ADHFE1, FLT1, PTGR3, ZNF500, POLR2M, OGG1, PSD4, GOLGA7B, LYZ, FRMD4A, TNK2, LYG2, RBP5, AMY2B, ATOSB, PDLIM3, TMEM106A, CTDP1, FAABTP, ZNF200, C11orf96, TET2, ABCA2, FAM110D, PKIB, FGFBP2, MTA2, ANKAR, COLGALT2, RHOJ, INAFM2, NOL4L, PM20D2

Column: pcbi.1010761.s009.xlsx-Epi_GEMs-V4277
Genes (49): GARIN2, AMY2B, RDH10, EPHA1, P2RX7, ULK2, R3HCC1L, SLC27A2, WDR48, PTPRG, FOLR3, ARL4C, CDC42EP4, RFESD, CAMTA2, ARMCX4, JAM2, ABI3BP, ATXN2L, TMEM156, IL1RAP, TSPAN7, UTF1, LRFN1, H2BC15, TMEM170A, KCTD12, KIR2DL3, AREL1, MUC4, MTFP1, NADK, STAC3, RINL, ZNF517, TSC2, GKAP1, PERP, UPF3B, ANGEL2, FBRS, HEG1, ABCD4, CLEC11A, SLF2, KCTD13, ZBTB2, TBC1D14, SORD

Column: pcbi.1010761.s009.xlsx-Epi_GEMs-V4278
Genes (45): MAGEE1, RPS3, SOX17, IL12RB2, RORA, ZNF429, SARM1, LDLR, RHPN1, KIF21A, SYNPO, KIF13B, EAF1, HPSE, GPX3, PI3, GTF2H2, GZMH, ADAM17, ATP9B, ZNFX1, PLA2G2A, MB, SLC25A24, NOTCH1, RRAS2, CYTH3, PHKG1, HSD17B7, ZFPM1, PDK3, AEBP1, MMS22L, PAQR6, PLCB1, TMCC1, ZNF839, ZNF7, TP53INP1, ABCC10, NUP210, TSGA10, KDM4C, ABHD10, FYRD1

Column: pcbi.1010761.s009.xlsx-Epi_GEMs-V4279
Genes (44): BMPR2, IL2RB, TRIB3, CCDC50, METTL15, RNF216, NPL, MAPK8IP3, TYK2, CHCHD6, ZNF222, HPGD, NSF, MANBA, NSUN6, ADNP, ZNF585A, WDFY1, CPSF2, ADAM17, CDHR3, ABCD1, NRDE2, ZNF518B, SESN3, ZNF350, ZNF107, BTAF1, EBI3, TRIM5, TET2, HYCC2, TOGARAM1, NFIB, AMN1, KIAA0825, DISC1, MIOS, MAD2L1, SYT5, TGFBR3L, TMEM144, IL18RAP, PACS1

Column: pcbi.1010761.s009.xlsx-Epi_GEMs-V4280
Genes (43): CD101, MFHAS1, TRMT10B, PDE4DIP, EGLN1, PCED1A, SP1, TREM2, ITGA1, AHI1, EXOC2, TIAM1, TFF3, TNFSF15, NEDD9, C6orf132, USE1, UIMC1, YBX3, ENC1, PHF12, H2AC20, GSTM3, ZMYND8, PLEKHB1, SLC25A53, KCNK5, RNF141, FGFBP2, FAM13C, MAPK14, PTN, USP9Y, CYGB, WWP2, MAP3K10, LIX1L, APC, P2RY11, KREMEN2, U2AF1, IL7R, SLFN12

Column: pcbi.1010761.s009.xlsx-Epi_GEMs-V4281
Genes (42): RAPGEF6, KLHL3, CHI3L2, PANK4, SEMA6B, TRERF1, TGFA, ALPK1, SIN3B, SCAPER, SGF29, SLC35E3, GXYLT1, HYAL2, TBCD, HIP1R, CPNE7, FBXO31, TSC22D2, PHF7, THBS2, TMUB2, AGAP9, ID2, RORA, KLHDC7B, MCOLN2, STAG1, ZSWIM4, SPMIP4, TMCC1, DTNBP1, ZNF414, MSRB1, ECM1, AGO1, BTN3A3, UCN, RAB4B, FBF1, AJM1, SLC10A7

Column: pcbi.1010761.s009.xlsx-Epi_GEMs-V4282
Genes (44): RDH10, U2AF1, TMEM191C, CNKSR3, ZDHHC20, DOCK11, SOX18, KAT2B, SETD5, RBBP5, KLF7, IL1B, FAM8A1, SLC7A11, RELCH, HPS3, MAPK11, ZDHHC18, MICAL1, BOD1L1, MLLT6, ABI3, CD36, IL10, HDAC10, FUT4, LAMB1, RUNX1, RAB33A, PARP6, PRRC2A, CCNB1, LRP3, MBOAT1, RNF220, TAF13, AARSD1, WWC3, CUL4B, NEIL1, ZKSCAN2, CRTC3, ICOSLG, CEP350

Column: pcbi.1010761.s009.xlsx-Epi_GEMs-V4283
Genes (42): ZNF514, OMD, SGSH, CD24, CKLF, R3HCC1L, IFI30, ZNF184, MYO6, TARS3, KRT81, TENT4B, KDM2A, BCAS3, CDKN3, CDK5R1, APH1B, SENP1, ZNF277, JAK3, WDSUB1, CTTN, RGL4, PTGIR, ZNF324, ASRGL1, NCDN, CAPN10, TMC5, STAT2, MMP1, CST6, EP400, CLASP2, TAF6L, TRIM11, ABHD13, DTHD1, FAS, HDAC4, CNOT8, CCDC28A

Column: pcbi.1010761.s009.xlsx-Epi_GEMs-V4284
Genes (43): KIAA1143, NAA30, ZNF12, RCN3, S100A11, ACE, PRR5L, CCP110, COL10A1, ATP11A, RAD54L2, DHX34, MLLT3, RSKR, NEK5, LRIG1, BCL2A1, ZBTB34, DNAJC5, CGRRF1, LAIR1, COL5A2, PATJ, FRY, EMP2, CHI3L1, ZRSR2, SEMA4A, ARID4A, CAMKK2, MGLL, GPAT3, SELENOP, CCDC28A, GALNT6, PLAU, MON2, SUGP2, PLCG1, USP9Y, ARID2, SERPINB8, SYNPO2

Column: pcbi.1010761.s009.xlsx-Epi_GEMs-V4285
Genes (42): TMEM65, TNNT3, NLRC5, VCPKMT, ZNF780A, RXRB, SLN, ATG16L1, RASSF6, ZSWIM8, ATM, ZBTB1, RAB3GAP2, UPP1, PROB1, TACC3, TUBGCP5, BCKDHA, UBR3, SAMD8, CDKN3, ANKRD28, RPUSD2, RNF138, SFXN5, CXCL1, ID2, AP5M1, CREBZF, KCNE3, SOCS3, ZNF785, AGR3, PDGFRA, GOLGA4, ZMYM6, ZBTB11, TBL1X, CCL3, LY6D, LYSMD3, MED14

Column: pcbi.1010761.s009.xlsx-Epi_GEMs-V4286
Genes (40): HDAC4, BTBD9, PCGF3, HCK, RRM2B, DIP2B, LSM14B, RASA2, COX18, LGALS3BP, HCAR2, ZNF124, JAM2, GPALPP1, AGO1, LHPP, STK38L, CSTA, RAD51B, ZNF740, ZMAT3, RAB9A, ASB2, RMND5A, LYRM7, NUP98, SLC27A3, RNF146, FBXO46, NPHP3, PRXL2A, IFFO1, MYO7A, GAPT, TBXAS1, MPZ, THAP12, IER5, FAM117A, UBR5

Column: pcbi.1010761.s009.xlsx-Epi_GEMs-V4287
Genes (47): AKAP17A, P4HTM, KIR2DL4, RELT, CCL19, ZNF529, SP3, SLC45A3, NVL, CYP27A1, RANBP6, KCNE3, HPS4, PLCH2, ASCL2, BCL2L11, C5orf63, CTDSPL2, SLC4A8, RFX5, ZNF740, IL13RA2, PLAGL1, BEST1, RAPGEF2, RFX1, CEBPB, DGKD, RBKS, TMEM86B, SZT2, EIF2AK3, ZNF862, STEAP2, PLEK, POU5F2, MS4A7, WIPF3, TLR2, CPQ, ALPK1, FBN1, RBM15, ADM, NPEPL1, AEBP1, BBC3

Column: pcbi.1010761.s009.xlsx-Epi_GEMs-V4288
Genes (41): ZNF224, ERCC6L2, TIMP3, ST6GALNAC6, WDR26, ATXN1, SNX20, TAF1C, WDFY3, SRBD1, SCAF8, HCFC1, SF3A1, FUT8, CHMP7, RABGEF1, FRS3, BCL2L11, AK9, STEAP4, HCAR3, GRAP, COL18A1, PYROXD2, UNKL, TPCN2, TMEM204, DHX8, DUS2, SLC37A3, DENND4B, GJA1, WASHC2C, PLEKHA2, CMPK2, TDO2, IFT38, OTULINL, SLC25A40, RFNG, TSC22D1

Column: pcbi.1010761.s009.xlsx-Epi_GEMs-V4289
Genes (43): SMCR8, DDHD2, FBLN1, B3GALT4, POFUT2, HGS, SLC25A44, BDKRB2, EOMES, ZNF284, PTCH1, NVL, COL4A1, IGF2, MSMB, WWC3, ARL4C, ZFAT, H1-3, KRI1, CEP57, NUDT19, CYSRT1, THAP2, SLC25A45, MFAP5, ZBTB37, TMEM127, KIAA0586, VPS33B, KLF4, RNF138, ETV6, TRIM13, LRRC17, HACE1, ZNF107, DMKN, COL6A1, RIPK2, POLK, NUDT17, FAM193A

Column: pcbi.1010761.s009.xlsx-Epi_GEMs-V4290
Genes (42): NKRF, TDRD7, ZNF567, DUSP16, TCHP, DIRAS3, RXRB, SLC25A20, SPON1, ZNF461, ASRGL1, CEP78, MMP9, ELMO2, HTT, TMEM86B, MOAP1, ELN, ATP6V0A2, MXI1, SLC25A40, CCDC174, COL4A2, POLG, INTS6L, EXOC1, ECE1, ZBTB20, SUPV3L1, CTBP1, EDEM1, NUDT17, ZFYVE27, KMT5B, MEF2A, GSDMB, CAPN10, TRIM73, MRI1, USP35, ADAT2, TNFSF10

Column: pcbi.1010761.s009.xlsx-Epi_GEMs-V4291
Genes (46): RAB12, ATOSA, BMP2K, ZNF527, EXTL3, RFLNB, SLC36A1, DIABLO, CHI3L2, PPM1M, DHX8, TENT2, ARHGEF11, LBH, LPAR2, HERC2, ANKRD49, OSBPL10, KIF22, HIPK3, ADPRM, C5orf22, ANXA1, MYCL, CCDC32, FDXACB1, IP6K1, MYL2, APC, CLEC14A, SELENON, DPYD, TMEM209, ASPSCR1, APH1B, MGP, KCTD2, SLC25A42, BLOC1S3, NCF4, MGA, C3orf38, XKR8, OLR1, DGKH, ZNF124

Column: pcbi.1010761.s009.xlsx-Epi_GEMs-V4292
Genes (45): MYCL, RNF113A, WDFY1, BBIP1, NEDD9, ARHGAP19, TCIM, PAXBP1, SLC7A6OS, IL17A, CADM1, MBTPS1, TGFA, SRBD1, HAMP, LSM14B, MAP1B, CASS4, TC2N, KRT23, LTN1, PRDX1, C9orf72, MIB1, FGD3, PEX1, RALGAPA1, CFH, CXCL2, NOL10, SNAPC1, ABAT, LIN37, DAAM1, RCBTB1, TAF6L, PELI1, INAFM2, BASP1, GABARAP, ACSL6, IRAK2, SAP30, CARNMT1, SFN

Column: pcbi.1010761.s009.xlsx-Epi_GEMs-V4293
Genes (44): TRAF6, ZNF480, ZMYND11, MAOB, PLCL1, MRTFB, SNAP47, ING3, GLMN, AHR, HEPHL1, CCL22, TDRD3, TAF1, TNC, SAMD4A, PIGG, ZNF397, ARL5B, DNAAF9, IL17A, PITX1, CUL2, OLR1, ADAMDEC1, TIPARP, CD22, CYB561D1, ZNF600, ZNF569, FGF7, BCL2L1, GMPR, NELL2, GM2A, HERC3, SEMA6B, FCHSD1, CPEB3, CRTC1, CES4A, KIR2DL1, PDPR, TINAGL1

Column: pcbi.1010761.s009.xlsx-Epi_GEMs-V4294
Genes (45): ABCC10, UPP1, MOSPD2, SLC6A16, HHEX, CCNK, FURIN, C11orf96, MBNL3, FGF7, DDHD1, ZFP30, DYNC2I1, PDK4, SNAPC4, EPG5, ZNF586, EXOC8, SEMA4A, TK2, FRS3, MED13L, NOXA1, LIPT1, PGPEP1, KCTD12, CALD1, CST7, TRERF1, APOBEC3D, DCAF15, DUSP2, MMRN1, CNNM2, IL23A, C1R, ZCCHC24, FAM13B, PTER, PLEKHG3, SETD1B, TRAF1, GPATCH1, TMX3, KLRD1

Column: pcbi.1010761.s009.xlsx-Epi_GEMs-V4295
Genes (46): LILRB2, HERC1, AKAP12, ERMAP, MAP2K6, N4BP3, POLR2J2, RBM41, NLRP12, BRWD3, ZNF397, ZNF331, SBNO1, MAP3K5, MAN2C1, TMEM191C, DISC1, IL1R2, USP32, DOK3, MAP1B, REC8, RAB3D, TENT4A, KLHL3, ECE1, TBC1D14, SPMIP8, BCL2, RNF220, TACSTD2, TMEM158, APOBEC3G, KLF8, RHOQ, PRR7, GK, FABP4, CTSV, KDM6A, DMGDH, CSTA, THEM4, OTULINL, CLOCK, SOAT1

Column: pcbi.1010761.s009.xlsx-Epi_GEMs-V4296
Genes (42): ATXN7L2, NDOR1, IFIT2, OAS3, GK, RNFT1, EID3, OLFM2, ZAP70, ZNF785, ST8SIA1, TSC1, JAG1, PDE4DIP, KDM6A, FRMD4B, EDEM1, SETDB1, PODXL, GRIPAP1, MATN2, SIRT1, PID1, ARHGAP18, SLC23A2, GXYLT1, FANCB, ACER3, APOM, TLR1, BRD9, SLC16A4, LRRC37A2, TNRC6C, TRIM13, GDF11, RELT, DYRK1A, CTDSPL2, ZNF397, LRRC8C, PABPC3

Column: pcbi.1010761.s009.xlsx-Epi_GEMs-V4297
Genes (42): KIF13A, TPM1, B3GAT2, H2BC21, MT1M, NOTCH4, RIGI, LGALS3BP, AGAP9, CPE, MROH1, PODXL, SLC71A2, ZNF407, AGO2, NAAA, PSTPIP2, TDRD7, CCNT1, SP140L, UBE3D, PABIR3, CENPV, SHC1, SETD6, POMT1, BLTP3B, ZBTB33, TMEM245, FMNL3, TTC13, RNF122, ZCCHC10, NTNG2, NICN1, ZNF230, WDR37, STXBP3, NFAT5, ZG16B, FXYD1, DYNC2I1

Column: pcbi.1010761.s009.xlsx-Epi_GEMs-V4298
Genes (45): FBXO48, CISH, RHOU, SCAI, AP3S2, KIR2DL1, TIFA, BIRC3, RDH10, CCDC88A, SEC23IP, HAVCR2, ZKSCAN2, GIMAP8, PALM, RIT1, DPY19L3, HILPDA, KMT2D, ZNF510, MROH8, TAF1C, GCNT2, CIPC, RC3H1, GIPR, RBM26, BCL3, INTS15, ESM1, EXD3, PRKACA, PHF21A, SMAD3, DENND1B, ABHD10, PGPEP1, STYX, KIAA0586, PAEP, VPS26B, ADIRF, CALML3, DAGLB, ZBTB1

Column: pcbi.1010761.s009.xlsx-Epi_GEMs-V4299
Genes (42): USP51, CCDC97, ATXN2L, ZNF468, CHORDC1, MAN1A1, NSUN3, LRRK2, CEP170, DGAT2, HPS4, NR2C2, GXYLT1, TBL1X, SS18L1, TMSB15B, THY1, RORA, PBRM1, MMRN2, ZNF689, ARHGAP1, HBB, KIZ, AKR1C1, CXCL11, MICAL2, DMTF1, ZNF726, SLFN13, CREM, PTGER4, DENND5A, NBPF10, CSGALNACT2, AMTN, FAM174B, SEMA4A, IQSEC1, DHX34, INO80B, ANKRA2

Column: pcbi.1010761.s009.xlsx-Epi_GEMs-V4300
Genes (44): TMEM33, PCSK1N, DOCK10, ATG13, MVB12B, ALDH2, C5orf63, MLH3, TLNRD1, C1QB, ZC2HC1C, PRKACB, UMAD1, MUC16, TMPRSS11A, STIM1, MADD, C3, ZNF75A, TNF, TLR7, TIAM1, COG2, USP9X, GPNMB, ERCC6L2, GTF2IRD2, CHI3L2, SMAD4, EEIG1, CEP128, SF3B3, NICN1, CHN2, STX3, CMTM8, SLC35A3, P4HTM, SCYL2, MINDY2, FXYD1, CCDC174, ERCC6, PALMD

Column: pcbi.1010761.s009.xlsx-Epi_GEMs-V4301
Genes (46): KIR2DL3, RNF4, GTF2H2C, ATP10A, RNF122, RAP1GDS1, CCDC170, TMTC2, SH2B3, ZNF429, SLC27A3, LIMD1, ACAA2, TGFBI, BOD1L1, MRE11, ATR, RAB27A, PGPEP1, SUGP2, PCDH1, PARD6B, CWF19L2, FBXO33, SPATA6, NOL10, COL5A1, A2ML1, H2AC20, UBXN2B, ZMAT3, SIPA1L3, ZNF420, PLCE1, ZSCAN9, TM6SF1, ZNF445, TLR8, PURA, KANSL1L, ITGA5, CD200, ZBTB22, HECTD4, FAM174B, UBXN11

Column: pcbi.1010761.s009.xlsx-Epi_GEMs-V4302
Genes (46): CAPN10, ZDHHC7, PKN2, FES, MICA, BRCC3, SLC26A2, MIA3, POGK, LRRC69, TBKBP1, TUBGCP6, ARMC8, CLK2, REXO1, SULT1B1, ANKRD27, TET3, RGS9, RFX3, CTSS, ZNF275, SBNO2, CLIC5, DIPK2A, TOP3A, EEF1G, ZNF319, WRN, GNB5, GTF2H2, MT1G, MEPCE, TXNRD1, PMAIP1, FAM43A, VPS33B, SHTN1, CHN2, SULT2B1, PGF, KCTD21, MED17, ARHGEF15, ANKRA2, CHRNA1

Column: pcbi.1010761.s009.xlsx-Epi_GEMs-V4303
Genes (45): XYLT2, CCL5, CCDC180, ZNF740, MMP11, THAP2, CYP27A1, AP1AR, THADA, FAM53B, RFX5, ADAP2, ERMN, COCH, INPP5K, IST1, ANKRD52, CD27, CALML5, ZNF225, MLLT3, ZNF431, SLC2A4RG, PLAUR, USP28, FAM76B, ZNF701, NAIF1, MGRN1, POLG, CRLF3, UMAD1, SGSM2, AGFG1, CYP3A5, PTPRJ, FMOD, CLN8, ZFPM1, IDNK, EPCIP, SEC23IP, CLDND2, HIC2, SLX4

Column: pcbi.1010761.s009.xlsx-Epi_GEMs-V4304
Genes (46): RNF103, ACACB, PPWD1, KLF2, INKA2, DPYSL2, ADAP1, NCF2, SARM1, GOLM2, AUTS2, RASSF3, GTPBP1, PEX1, ZNF595, PATL2, CALCRL, CAVIN1, ZZEF1, GATA2, COL12A1, ZNF83, ABCB7, ELK4, BTBD9, RNASE1, NPHP3, NCK2, SACM1L, ATP10D, ZMAT1, ZNF544, AP1M1, SPARCL1, METAP1D, RESF1, VNN2, MCTP1, CLN3, TMEM176A, LRG1, SELENON, GTF2H2, SPRR2A, TRMT13, TRAPPC14
